Paper: PMC7676657
Gene lists read by software from the paper's tables and supplementary files (Rummagene). Names were converted to human gene symbols, whatever the organism studied; row order is not kept.

Column: pone.0241901.s003.xlsx-qPCR-qPCR; pone.0241901.s003.xlsx-qPCR-Unnamed_4
Caption: the statistically significant p-values from post-hoc comparisons. For the p-values not presented here, see **S2 File**  Excel spreadsheet containing raw data from statistical tests.Each sheet contains the individual data of qPCR, Luminex, Western Blot and ELISA.(XLSX)  Click here for additional data file
Genes (12): ACTA2, COL1A1, COL1A2, COL3A1, FN1, HAS1, HAS2, HAS3, HYAL2, IL6, MMP1, MT-CO2

Column: pone.0241901.s003.xlsx-qPCR-Unnamed_8
Genes (9): ACTA2, COL1A1, COL1A2, COL3A1, FN1, HAS1, HAS3, IL6, MMP1
